Paper: PMC11056574 (part 1 of 3)
Source: Rummagene, which extracts columns of genes from supplementary tables. Genes are given as human symbols even where the study used another organism, and not in the table's order.

Column: Table_1.xlsx-Supplementary_S1-WGCNA_Genes
Genes (792): PPP2R3C KRR1 KLHL9 CCT5 MOB1A BCAP29 HIKESHI PPP1R36 UTP14A CD55 SOCS4 LZIC CRCP LYPD6 UBE2V2 PAFAH1B2 ZNF830 SUV39H2 PVRIG TRMT10C CYTL1 SLAIN2 SPPL2A PSMD10 MRPL18 PRP4K CYLD WAC VCPIP1 ZDHHC8 PSME3 GAPVD1 PPP4R2 MMAA SET PPP2CB PPME1 ELOF1 COMMD2 PTS TPD52L2 RAB6A DIS3 AP1AR CDH7 ZBTB9 SPRTN CHST14 CRTC1 SNRNP27 PPHLN1 MRPL32 PDZD4 SRPK1 DDX46 UBR7 TRMT10A EBF4 SULT1A1 EMC7 FAM3C VMA21 PALS1 ZNF286A GAR1 PRPF39 SNX7 KLHL8 METTL4 RYR1 WDR41 MLLT6 GSKIP GRPEL1 GMFB RAP1A EXOC8 CEBPZ FAM135A TMEM263 CRKL ZNF146 CANX PRRT1 INTS12 RPAP3 RNF34 NSUN4 DCAF17 C11orf58 PRKAA1 RPRD1B DCTN4 DCTPP1 ZNF644 CIZ1 ZNF416 KBTBD8 ANKRD35 MTERF1 NSRP1 MOCS3 HNRNPU SNX25 CENPN SMIM12 COQ10B SEC61G RBM23 STK38 PSMB1 DHX9 EXOSC9 TATDN1 RNF7 MSANTD4 UBE2W RHEB KLHDC10 KPNA3 TUBG2 HNRNPM TRAPPC4 DNAJC10 SUSD5 EIF5A2 SPDYE8 FCRL3 TIGAR LEMD3 B3GALT4 CNOT6 RIOK2 RARS1 SYNCRIP ERGIC2 GNPDA2 EIF3M CLINT1 UTP15 SRSF1 TSR1 MED21 LRRC4C YWHAB ZNF431 EFEMP2 ZNF143 TRO ZMPSTE24 SELENOI PFDN2 PAK2 GEMIN5 PRPS1 QNG1 RPS6KC1 ISYNA1 EPRS1 PSMA3 GDI2 SYAP1 CEP72 CWF19L1 RBM34 DR1 NAPG PDRG1 NUP88 LARP1B VPS72 INTS13 UBE2N GOSR1 ATL2 RPS6KB1 MTMR9 GTF2F2 G3BP2 ENPP4 RPP38 PYROXD1 DDX19A PSMA4 PCGF5 UBE2K CDK7 BLOC1S6 ANO8 TMEM41B SMO CSE1L DARS1 NOL7 SNRPE FARSB TBL1XR1 COPS8 JKAMP METAP2 DNAJC7 OTUD6B KLHDC8B TFB2M SPRYD3 MAPK6 ESF1 SRSF10 SLC30A6 IPPK MRPL9 UBAC2 HSP90AA1 USP1 DRP2 MOSPD1 ZNF639 TMEM33 RNGTT HDAC2 USP45 IDI1 ANAPC5 BAG3 TUBGCP4 SLC25A32 PGRMC2 WDR75 NAA25 NUP160 PANK3 GPATCH2 PLRG1 BCCIP EIF2A CSTF1 ERH ST7L MAP1LC3B2 PITHD1 LRRC40 OGFOD1 PSMA2 POLR3F ASB7 SPDL1 LARS1 PIPOX NUP153 ZC3H15 SLC17A7 UBE2F BTF3L4 EIF5 CACNA1A TRIP12 USP37 AKIRIN2 MIER3 DNAJB4 FANCF PDCD10 LSM14A RRP15 ERO1B ATR LRP3 TMEM267 RAPGEF6 C1GALT1 ODR4 BCLAF1 HNRNPDL ZMAT2 THUMPD2 RNF8 UTP11 PSMD11 DDX10 UBQLN1 FYTTD1 COL19A1 RPRD1A ZNF614 GALNT1 SCFD1 NUFIP2 ZNHIT6 PHF20 DHX29 PDE9A COPS2 CFAP92 RANBP6 CHMP1B LYAR TMED7 EIF4G2 TRNT1 SACM1L ZNG1E SDF2 PSMC6 MORF4L2 RAB7A PLEKHA3 MAP4K1 GOLT1B ZC3H12C NPAS3 CSTF2 FBXO28 ST3GAL6 KICS2 RFC4 IPO7 HSPE1 RXYLT1 PHF20L1 FBXO45 HSPD1 EGFL6 RNMT UBXN2B TNS2 BRD3 SCYL2 RNF4 GASK1A PARP10 RPIA PRND VPS26A TRAF6 DDX52 DCUN1D4 ITCH OTULIN UAP1L1 DDX28 DCAF10 E2F6 OTUD4 ATP6V1C1 DPH3 SMARCAD1 UBXN2A NAA50 TP53RK SALL2 NAE1 PHTF2 TMCO4 SSBP1 ALKBH8 HYPK CDC123 ACOT9 VMA12 ETF1 KCNK5 VPS37A MTREX PGGT1B CA13 TXNL4B SFRP5 UGP2 AMBRA1 LIN7C EXOSC4 SNW1 HDAC8 MAGOH KPNA1 RB1 SEMA4G BRAP SULT1A2 VPS29 USPL1 SDHAF2 HOXD9 KRAS PLEKHF2 PRELID3A SLC25A14 NSFL1C PSMD12 RMP64 PDE4D BBLN INTS7 SH3GLB2 CGRRF1 NFYB GCHFR DUSP14 OR1J1 ATG5 ZNF674 BET1 MMGT1 VSIG10 PSMC4 SOS2 DDX18 ARMC1 DKC1 ZBTB33 RABGGTB KLHL15 SENP5 PPP6C CYP4A11 NSUN2 RAB5A UTP3 WDCP NXF3 RAD23B RPF1 SLC31A1 OR52R1 ABHD17B NECAP1 CNOT2 ZNF329 C10orf67 STYX PHAX GABBR1 MIOS ZNF354A WBP11 ZNF155 NGDN SLK CUL1 MPHOSPH10 TAF9 CHML SNX4 FNTA GADD45G HNRNPA3 HMGCS1 MED20 USP8 TRA2A LGI4 TEX30 CHRD CCDC120 TIMM8A ALG8 ELAVL1 FBXO11 RPL7 CMTR2 TRAPPC9 GK ANAPC1 NAF1 ANAPC7 ZNF582 UBE2D3 FAM221A CCNC HSP90AB1 SERAC1 MRPL47 PRPF38A MTRR PRMT3 RAB11A TAF7 TFAM CAV2 RTCB SAP18 MAP2K4 ARL8B SNRPF ZCCHC9 THRA C10orf88 SHQ1 ZNF583 SUPT16H EMG1 TMCO1 RO60 BHMT COA7 MPHOSPH6 SMNDC1 ACBD3 CBX3 FZD3 HPRT1 TSNARE1 SLC44A2 RABGEF1 EI24 TIPRL LRRC4B HNRNPH2 NSMCE2 ZIK1 STAM2 PRPF40A AGAP1 PSMD14 ZNF326 EXOSC8 TAF13 SNX21 FAM177B SSR3 NUMA1 MRPL14 STX18 PIBF1 YES1 SLC2A13 LARP4 LYSMD3 SPDYE1 ABITRAM CHORDC1 TMEM184C SSR1 CCDC12 PLEKHG3 SBNO1 CCDC47 ZNF35 NAA20 CDC50A NUP155 PRDX1 APEX1 DNAJA4 STIP1 NME7 WDR90 PSMD2 PHAF1 SNRPD1 COIL ZDHHC13 KPNB1 NMD3 HARS1 LCLAT1 RSBN1L C15orf62 TYW5 SPDYE5 CLDND1 CCDC90B CYB5R4 PAPOLA ABTB1 MPZL3 USP7 C1GALT1C1 TXNDC12 PNPT1 SDE2 MFAP3 DERL1 DPY19L1 TMX3 USP14 LRRIQ1 HDAC10 POMP COPB2 TRAPPC8 SEC63 RSRC2 TMEM161B CARNMT1 ADAM10 TRAPPC1 BMI1 ZNF845 VTA1 SPDYE2 LMF1 TERF2 MARS2 POP4 TMEM167A UTP23 HAUS6 CISD2 MIB1 SYNJ1 PABPC4 PPP2R2A MTMR6 DDX47 DIABLO HMGCR RYK YPEL4 G3BP1 CPSF3 FKBP14 USP16 UBL3 SCN4A NFX1 INIP SLC30A5 WDR73 DCTN5 RNF185 NOL11 RBKS AGPS METTL18 DHX36 TARDBP THAP8 EIF3E IQCN KATNA1 OR52K1 RASSF4 SPCS2 TECR ENOPH1 HNRNPA1 NUDCD2 WDR82 RALA RINT1 ZCCHC10 ARPC5L CTR9 AIMP1 SRP68 M6PR URI1 SRP54 GPHRB ACTL6A SBDS ZFAND1 RIOK3 SMC3 EIF3J ZDHHC17 ZDHHC21 CLEC3B SSH3 XPO1 PPP2R5E SSX2IP LIG1 HSPA4 RBBP5 ARPP19 REM1 SMYD5 UEVLD TMEM59L WAPL CEP83 FTSJ3 GRPEL2 RAB1A CNEP1R1 PRELP BMS1 CAAP1 RAB11FIP2 ORAI3 MAPK14 DDX20 TM2D2 TTC27 PPP4R3A CDK4 PGC PRELID3B NKAPL BTBD3 ING3 BAG2 COPB1 EPS8L2 VPS26C UFD1 NPDC1 LHX9 SLC22A17 CEP76 MRFAP1 CD274 ZNF518B DNAJB9 SLC43A1 RFK MINPP1 USP47 CSPP1 CYB5R5 ASCC3 CCDC22 SHOC2 VAMP7 CHMP2B BTBD10 CPB2 MACO1 ZNF195 TM9SF3 POLR1C TMEM170A SREK1IP1 ODC1 TM2D1 YPEL3 EIF4H ELOC SLC33A1 SERBP1 MGAT3 ZNG1A UFC1 KBTBD2 RND3 DCUN1D5 PLG HUS1 HAT1 FAR1 TNPO1 ARFGEF1 TBK1 YY2 RAB14 NMUR1 VAPA USP15 ATG3 ZNF565 TTI2 HSPA14 GORASP2 ZFHX2 NOPCHAP1 CDC37L1 POLR1F ZNF569 SLC4A11 HSPA8 TXNDC9 GHDC ENY2 RALB MOSMO RAB3GAP1 RBM7 STRIP2 NOL10 DUOX2 ZNF547 AP3M1 GSPT1 TCF7L1 CSTF3 LIG4 ZNF562 CCDC59 AHSA1 SUCO BDP1 DPP7 HNRNPC CBX1 SMS CCDC117 TMED2 VEGFB RMND1 API5

Column: Table_1.xlsx-Supplementary_S1-Unnamed_2
Genes (2072): TPI1 MRPL22 SLC16A6 FAM76B HCN2 FAM229B ZNF430 TIMM23 RELL1 ZNF525 MIMS1 AURKC UTRN CKB PPIL1 WDR24 SOX4 OGFOD2 CCDC85C NFATC2 PCYT1A RHOQ TMEM141 CNGA1 LYPD1 DDX11 MICAL2 COXFA4 PTP4A3 PHACTR3 KANK2 PCGF6 FAM24B USP5 BAG4 MMACHC TPTE ISCA1 MAD2L1BP METTL23 FBXW4 SPO11 SMOC1 PRKAG2 PEX6 MKKS PREB AFTPH PIK3C2G TADA3 CLEC11A GPT TECTB DYNLL1 MAP7D1 IKZF4 SAT2 MICOS10 ELP5 MB21D2 PLVAP ACSS2 ADNP CRIPTO FRG2C PPM1A COX10 TAS2R40 CARMIL1 CAPNS1 FLOT2 RFESD IRAK2 STK11 SMG5 PAIP1 BCL6B THUMPD3 PRR20A DYNLT4 CHCHD3 ZNF460 AKR1B1 EFCAB14 ERI3 NUDT22 RNF208 HCN1 RAB1B JUP BAIAP2L1 ACOT8 VPS26B NABP2 TRMT61B PFN2 KNG1 BMAL2 ANKRD50 KMT2E MMP11 ERBB2 MRPS28 CARS2 DUSP1 NDUFB1 ZBTB7C PRSS23 SLC35A1 FAM133B ZMIZ1 TLE5 TCEAL3 VANGL2 TXNRD2 IFNA5 IDE ANKRD7 OCEL1 C6orf136 GTF3C6 PARL GPR161 COX6C SIRAL1 PRRC2C DNAAF2 ATP2B1 STK36 PGAP1 NOL3 CIAO2A CPVL NIT1 ATXN7L3B KIF17 IDH3B DEFB106A BOD1L2 SERPINA7 ACAP3 SUGP1 BMPR1B PSMA6 SNRPD3 AKAP12 YWHAE PDCL2 ZNF107 HDAC6 TCF20 CRLS1 ZBTB8B KIAA1549L EQTN NDUFA7 KCNMB4 FAM167A OR4C5 RANGRF EHF PIN4 PZP TACR3 OR4L1 B3GALT2 RS1 COPS9 PRDX2 UHRF2 ATP2A2 OPN5 KRT10 CAPZA3 ZNF32 KLHL35 SNU13 KCNIP2 GPR137 GPANK1 PRXL2A PDE4A P2RX1 RPL10L PLA2G12A PTGES2 POLRMT SIRPG TMED1 NDUFS8 SACK1F MRGPRX3 SLC25A3 RPUSD2 LIMS1 VTI1B IRS1 ALKBH7 PCNX1 IL6 EXOC2 SRSF11 VPREB1 GLYATL1 QRSL1 ZNF611 PARK7 SV2A BDKRB2 IDH2 APPBP2 GTF2B BAD LAMTOR2 NAPA FAM171B ADCK1 PLD5 GABBR2 GSTM3 KIAA0753 MIX23 PHC1 ACADVL TBC1D14 ECI1 CAND1 MFAP3L PRDX3 RFX2 REPIN1 POLR2E ATG16L2 FAM124B PMF1 NBL1 AP4M1 TMEM223 MUL1 EGR2 AMDHD1 MRPS16 RAD51C UBAC1 SERPINB6 PLK3 MTIF3 AZIN1 PLA2G4F EIF3G LSM4 MAP2K7 PRAG1 STAC F8 MAP3K10 NUDT16L1 BICD1 METRN DNAJB14 ZNF114 PICK1 RUVBL1 DCTN1 KLHL31 SLC49A4 RPUSD3 SPATA24 CAPZA2 RBM39 MAP3K7CL OPLAH ARFIP1 AK9 TSPAN16 ART5 SORCS1 BRINP2 FARP1 NDE1 HBA1 RAB40AL EBP RNF32 KANSL1 IDO2 LPAR2 C2orf66 IL22 COX16 CCDC9B SEC62 UQCC5 PIK3R6 COX7A2 TBCA HGD NARF STH SLC25A46 PEBP4 FXN ABHD12B MAN1A2 STMN3 CDC14A SFXN5 CIBAR1 AGBL3 TMEM167B COX7B METTL21A TSPAN5 DHCR7 HYAL1 SMCO4 ACP1 RHEX PPP1R3B HNRNPH3 WDR83 FAM9A ANKRD39 EXOC1 MCRS1 TAS2R60 OR52A5 THAP4 NDUFB6 KIF13B YAP1 TNFRSF19 UQCR11 PRORP HADHB DHRS9 CFAP144 CSNK2B UQCR10 NELFA RRAGA HDHD3 PAK5 NDNF CD300LG ARFGEF2 ERN1 P3H2 ARID5B CPT1A TTC19 COQ9 STX8 CSRNP1 CH25H ZNF142 ASB12 CISD1 GRIP2 KATNIP SNX19 DEFB105A TAAR5 ZAP70 FAM234A SREK1 ANKLE1 CCNH RNF113A CCDC158 AK7 NUBP1 TRPT1 PDK2 CPLX3 EXPH5 VN1R2 SS18 LGALS2 FOS STK25 AKAP19 NEDD8 ECSIT TMEM38A GPR137B CFAP300 LSM3 LONP1 SPRY4 NUDT16 NUDT14 FRRS1 TTC31 MEIOC PTPRK GTPBP8 ARHGAP10 VDAC1 MSRA ATP5MF SIRAL2 CCNA1 ATP5F1C VRK2 PRKG2 SREBF2 MYRFL TBCE HAPSTR1 NFKBIL1 TENM4 PRDM16 LENG8 ABR PTPN5 OXLD1 FBXO48 DCTD TRAP1 BCAT2 PLA2G2E CHCHD1 PTDSS1 R3HCC1 SLC33A2 CD58 PAPPA2 GMPR SBK1 NDRG4 ZNF841 MRPL48 PPFIBP1 RNF5 MRPL50 PERM1 CCDC167 TMC6 TMEM120A TBC1D4 NDUFB11 HDC DHRS7C RILPL1 RGR MRPL11 ENDOG ZNF157 CCNY LSM10 PRG4 COA8 TEX264 JRKL TAS2R8 CIAO3 GCSAM ZNF367 TMEM53 SEMA6C CHN2 LSM1 FKBP2 COX8A LIPF MRPL37 ZNF207 GLRX MYL6B FITM2 KIF7 DYNLRB1 ZNF771 FAM81A STIM2 MVK C6orf89 POMC HYCC2 NFU1 AURKAIP1 EMC9 ELP6 NDUFA11 GARIN1A HDDC2 TIFA BSPRY NAA30 SYT10 GPR15 TTL TDRD5 TBCB MYL4 COA3 RBX1 CACNA2D3 IL1RAPL1 APOD WDR12 DUSP3 CTBP1 MAPK12 ANKRD30BL ADARB1 KLK14 GLI4 MRPL58 ATP2A1 UNKL CCL16 MRPL53 KAT2A SKIC2 CNN3 PABIR2 ZDHHC4 EMC3 CPTP TMEM130 TXNL1 CCR7 SPN CHADL TMEM192 XTBD1 ADAT1 PIGG NCR3LG1 UQCRC1 NAXE MAP3K2 FBXO6 EDF1 PNKD DNPEP HNF1B MMS19 PSMD13 TBX19 SLC35G1 RTCA KRTAP19-7 RPE DCXR CCDC92 COX6B1 TESMIN NFAT5 PSENEN RMI1 FUBP1 KRABD5 NSA2 ACADS TMEM9B CAV3 BTBD2 DEFB107A FANCG AKT2 SCTR SEMA4D MRPS24 ABHD8 KAT8 SFI1 ANXA10 MINK1 CYCS CYP2E1 RBCK1 SUV39H1 OR5B3 SLC25A23 TMEM245 LRRC52 TBX2 UNC119 MEGF8 TRAPPC12 CLPX NODAL SUGP2 DAP3 DYM KBTBD13 FLYWCH1 CEMIP2 RBIS PDE8B PTH1R DBI SOWAHC SUPT4H1 NGRN SFSWAP B4GALT6 CIB1 ANTXRL EEA1 OR51I2 CARD8 ZNF688 CCDC57 CTNNB1 TESC STX6 DOP1B THOC7 PRICKLE4 SPMIP7 COX4I1 SKIDA1 KLHL23 RILP TBC1D15 MICOS13 RGS21 RAB29 CHGB RGSL1 ABCB9 ABCC12 UCKL1 NLRP8 WASHC1 APEH CALD1 TNFRSF10D TAS2R3 MOB2 FAT1 BGLAP SPINK14 PLCD3 OR10X1 KLHL21 DSCC1 GNPAT EEF2 TIMM13 PIGX POLQ ABLIM1 MTMR12 ELSPBP1 MSMB C2orf80 IMPA2 ANKRD30B CCDC88C PLPP3 TSC22D1 PMVK REV3L SIX5 POMGNT2 BAIAP2 REG1B PLD6 ATP5ME TMEM186 PEX39 MRPL34 GGPS1 L3MBTL4 C6orf141 IGSF8 ZNF140 MRPS25 CYYR1 WNT2B OR2AE1 GRAP2 HECTD2 KCNK6 THEM4 AGER TMEM266 MRPS18C NUDT8 NRTN MTX2 IER2 SMC4 CDK18 UBE2Q2 ATG2A GARRE1 LPCAT4 BTAF1 GNG11 ACSM3 KRT37 CHCHD5 CPSF7 WFDC6 ESM1 CTNND1 ABCA10 MIB2 EEF1AKMT1 NFKB1 OR11G2 EOLA1 SYNGR1 NOA1 PRDM6 NMS ASPSCR1 PSG3 NAA38 KCNH6 NINJ1 PLGRKT PARP16 RTN2 STX10 CITED4 HAX1 BPY2 RASD2 FKBP3 NDUFA3 FRMD3 MRPL13 GSDMC MZT2B PTAR1 MAP2K2 ZNF397 ATP5MC1 SRRM1 ZSCAN2 SUSD4 SLC30A3 WNT8A ARSJ MRGBP SIRT4 NKIRAS1 CDH24 LETM2 CHID1 NDUFB2 WDR45 PPM1L CMAS ADAMTSL2 INPP5F RPUSD4 SLC38A4 OR1E1 ASIP PABPN1 IGFBP3 CD244 INPP5B SCN1B MED25 USE1 KARS1 FLNB ANO6 MAP1LC3A STAT5B USP44 PREP MTM1 LPP MCUR1 ATF7 VWF TRMT9B GOLGA6A ZFP57 SLC25A10 COQ10A UQCC3 ENAH FASTK BECN1 SUPT5H ASAP3 COPZ1 ATAT1 METTL25B AP5M1 NTHL1 PIR MRPL23 TPTE2 ZNF486 ZFP36 HAGH NDUFB10 S100A13 CHDH ACTR1B MTIF2 IQCB1 RHOT1 CCNL1 ZNF70 MED11 LACTB OR5T2 PHB1 KLF4 AGPAT1 PTCH1 RNF175 STRIP1 MGAT4B PELI1 PEX13 EOGT MFF MEAF6 ZNRF1 GGA2 HDX ELOVL4 COX5B SYPL1 RAB5B AHI1 RGS9BP UBE2B CFAP97 RGS2 TOMM22 LUC7L COPS6 ATG4A POLR2L HLA-DQB1 PACSIN1 DVL3 SERTM1 PRRG1 SPATA13 CHPF FAM78A LIMS2 FGD1 S100A7A PPIP5K2 CNPPD1 RDH14 HLA-DRB5 CCDC81 KPTN KLHDC3 CDIPT EPN3 RDM1 MPND KCNQ1 PABIR1 CSTL1 KLHL32 MRGPRX4 HSD11B1L LRRC15 EPM2A BTBD6 NUBP2 SP2 UBE2E3 RABL6 MED30 POMGNT1 ASIC3 LTF SLC9A6 RBM25 STARD10 HIF1AN H1-1 INPP5A SLC35A3 PCP4 SWAP70 ZBTB46 DGCR6L GUCY1A2 ROCK1 PRDX5 PTPA FBXW8 SYT13 HDDC3 PARP1 MCL1 BEX5 NDRG1 RSKR NRDC LPAR5 CCDC74A TNPO3 TRAF3 SELENOW SPACA7 RAB11FIP1 FIS1 OR9G4 TIPARP SLC41A1 DNAAF4 MS4A13 MAP6D1 MYL9 SEMA3G ACTA2 CYP2D7 BTG1 NDUFB9 ETV5 ACSL1 SLA2 NPFF OR4X2 SUCLG1 SMG1 GDE1 BEND6 CYFIP2 SCAND3 TMEM185A MTA1 FDXACB1 LSM5 DZIP1L RNF128 MRPL44 GNGT1 ATP6V1E1 DAG1 FGL1 ARFGAP2 RAD21L1 NDUFV2 PACRGL MROH9 MRPL51 HTN1 DENND4A COQ8A OR4M1 ALDH1L1 FAT4 USP49 MUC15 TSEN2 MITF CEP250 TMEM40 MACROD1 MRPL15 NDUFB8 DERL3 RNASE12 MYH2 CYP3A43 GYS1 ARMC9 RGS9 FDX1 ADAMTS14 THAP11 ZNF703 MRPL20 SMARCD3 LMO1 ETFB DEXI FAM120A MOV10L1 MZF1 ADGRB3 MPP2 NMUR2 KLHL30 EGR3 PXMP2 KCNH5 COPS7A DNAJC17 HIRIP3 ABCD1 DNAJA3 OTP MED29 MRPL24 MTCP1 SLC5A1 MORC4 H4C5 MSANTD2 GRK5 RBM18 ILK UBA6 FHIP2B SSBP3 TMUB2 KRTAP19-2 GNB4 LY6G5B MRPL12 PRADC1 ZFC3H1 UNC13D TMEM161A TMEM203 LYSMD1 PLEKHH3 F13B PDZD2 GRB10 HEXD DAAM2 TTC9 ZNF768 ZHX1 TUT7 KRTAP6-2 GPR176 TMEM132B MRPS17 TGIF2 RAMP3 AGO3 TTC17 PPP2R5C BUD23 SLC25A21 BABAM1 MLEC SYCP2 NFKBIA ASPG H1-2 POFUT2 SLFN14 NPIPB3 ADAM11 C11orf68 THSD1 FLYWCH2 EGR1 SYT16 GDF15 TYW2 TOGARAM2 RIPOR3 PEX14 ABCB1 MRPL33 MAEA STOML2 ZNF319 OR1S1 SMG6 CATSPER3 GJA4 C19orf53 SLC38A7 CCDC126 SPAG4 HPR CUEDC1 PANX3 CORO6 BPGM INHBA IL17RC CFAP43 ULK1 UBE2I DAGLA ZHX2 ALDOA MRRF MAMLD1 H2AJ AKT1 RGL3 TRNP1 SUPT3H LYPLA1 VPS18 DNASE1L1 PCDH11X POLR2I SLC2A3 GADD45A ZNF747 PLAAT3 RPP14 EBAG9 RHBDD2 TPM2 LYSET SSBP2 TAAR2 PRRC2B ARHGAP44 MYH14 NT5C2 AMOTL1 TAL1 MOB1B ZNF700 GIPC1 FOXF2 VIPR2 DAB1 MRPS18A RAB11FIP4 OR8J3 GPSM1 DPP4 NHERF2 NDUFS7 MFSD6 EPN2 LTAP1 HAO2 INPP5E PIP HIGD2A CHCHD10 GET3 BCL11A CRHR2 CFAP20DC NDUFB3 CALML6 ARHGAP27 STK24 KHDRBS1 NDUFA13 SCGB1D2 ADAMTS16 SNTA1 NPIPB15 ETFDH NAA60 SPC24 ACY1 PSMB5 C3orf62 RGL2 CHRM3 SEC22B RABL2A LRRC66 DISP3 RNF11 PSME1 RIPOR2 GGT1 REEP5 HELZ2 NDUFV3 TRPC6 KRT2 ADAM7 DUSP6 NELFB SUMO4 RHAG SAMD7 NTMT1 DIP2C PSMB6 OFD1 KRT27 GNRHR ANAPC11 PIGF COPS5 LAMP3 HSD3B2 GIMAP1 SNIP1 GPD1L PCIF1 INPP5J SMAD9 CDKN2B PIGQ MRPL35 POLR2J ZNF660 COL6A5 IL20RA SLC26A6 ZSWIM9 CYP4F11 FAABTP MYPOP NTN1 MRPS33 SYNGR2 SULT1E1 TACO1 PSMC5 RIMOC1 SPR PPP2R2D PLEC FIBP NRG3 MDH2 MRPL28 AHCYL2 FIP1L1 LGR6 PIK3C3 PGP TMEM126A NDUFA6 PPP1R10 ZNF783 ACTR3C TIMM17B USF2 GTF2A2 GPRC5B P2RY8 AMER1 SOCS5 ARSF CIB2 ECH1 IRAK1BP1 MCM8 ZNF358 MYL7 TMEM121B SUMO1 RITA1 TOMM7 PPP2R3B DCAF4L1 SOD2 ATP23 DUOXA2 THOC1 GLRA2 TEX2 OR4K5 CHST11 EIF3K HBA2 SAR1B CCDC148 HACL2 ULK3 WDHD1 CNOT6L VPS9D1 TMEM63B ERBB3 NFYA PPBP CSRP2 RND1 BCL7C NDUFS6 WWP1 MRPS15 KRTAP7-1 APOL2 ATP5MJ LRRC9 SERPINB9 ANTKMT NIPBL CDK5RAP2 PRRX1 ELFN1 PTCD1 ZNF679 SPRY2 MIER1 KRT40 NIPAL3 TTC39A MUC20 NDUFV1 ZBTB22 MAPK8IP1 MEIOB ZC3HC1 ADRA2B PTPRZ1 CLCN2 CTDSPL2 BRSK1 KLF7 PIP5K1B ODF2L TGFB2 DDT PAF1 SLC2A14 BAG6 HSPBAP1 SLC25A38 WDFY1 SLX9 PDE8A AKAP3 UPP2 NAV3 KCNQ4 MRPS7 BIK TMCC3 GLDC SNX17 MED9 PEX11A ATP5PF PPARGC1B TMEM129 SIVA1 ANAPC15 MOSPD3 FANK1 SNX3 VPS37B SLC35B2 PPP6R2 OR1J4 FABP6 KRTAP3-3 AKAP10 INSL4 ZFTRAF1 MTCH2 SLITRK2 GID4 MIGA2 DPP8 MAP4K2 TMEM63C OLA1 HIGD1B KRTAP20-3 L3MBTL3 KLK3 TBX22 MAL LSAMP POLM SMTNL2 SMAD2 TMEM139 UNK GRIK3 GPN3 OR1E2 MICU2 CC2D1A SPACA1 PTK7 INO80D ANKRD12 GALNT16 CA14 CADM4 ZNF557 NR1H4 ERBIN VPS4B HMBS CDC42SE1 NEUROD6 BMP2 MAP1LC3B ETNK1 OR51E1 UGT2B15 AGAP2 NOL4L SNRNP25 PCTP CMKLR2 ODF2 CERS4 ZNF311 TRIM48 BMX TAB2 LATS1 C7orf25 ACAA2 ATP5MC3 JAG1 PIK3R2 PADI4 GPR155 CMC1 GPR157 MCAT YIPF3 DDHD1 ZCCHC7 CLDN5 NUDT9 RAP1GAP HDHD5 RECQL SPRED2 PLA2G5 CXCL1 HMGCS2 BCKDK ST8SIA6 THAP12 FBXO46 MT-CO3 GLS NUDT15 PNLIPRP2 ALDH9A1 NHLRC2 AGRP RDX RAB33A ATP10D ZHX3 ANKRD10 ATP5PO POLR2C TOMM40L GFER TWSG1 PLS1 SEC31A RIMKLA LDHC UBE2M PMAIP1 TAS2R42 BMP7 BCS1L RFPL3 PPDPFL ZNF268 ANKRD9 PAM16 PHLPP2 MRPS26 FBXO27 HOOK3 B3GNT5 C1orf115 FAM131C CA8 PHPT1 WDR54 UBE4B FOSB SMDT1 ARHGAP22 AK3 SPG7 ARHGAP21 HPCAL4 DNAJC11 UQCRQ SNX9 PBX4 SSTR5 H2BC18 TFPT ARL13B LRRC75A SPATA22 UBC APCS CABYR NCOR1 DOLK TENT5C NUDC VPS28 PCDH11Y PRDM8 ABCC5 CEP15 CYC1 PGM1 AKR1C8 FAM3A EIF3H ATP6AP2 OR7D2 WNT7B AGT GLRX5 SBK2 MTLN JMJD8 COPA IPO13 RAD23A CMKLR1 AGFG2 SLC13A1 PLPP5 OR1L3 PGAM2 NPBWR1 MORN2 PRKACA METTL5 CFAP91 FOXO4 ELF1 TMIGD1 ARL14 ADGRA3 MRPS5 ADCYAP1R1 ARID5A PSMD6 DMRTA1 STRADB MRPL42 PTPRB PILRB TMEM65 UBA5 PIGS ZNF511 HCFC1R1 FILIP1L TCP11L1 IL2 PTPRCAP IL5 GPAA1 SURF1 CRACR2B G6PC2 DLX5 PDCD2L ACYP2 AP3S1 ADORA2A MXD4 SSNA1 IGSF11 PNLIPRP3 OR4A5 SHARPIN FGF13 KRABD2 TYR MIEN1 HEXIM1 DCAF11 GSR NDUFA1 H2AC1 DYNC2I2 TIPIN RUNDC3B CDC34 ERCC1 PHACTR1 PTGS2 TIMM8B HES1 TST GUCD1 ERCC6L OR2B11 ATMIN DNAL4 GOLM1 NCKAP5L PIK3CB LSS CCDC28B LAMTOR5 CSNK1G1 AK1 NDUFAF6 COMMD7 GON7 WDTC1 COMMD4 ADAMTS7 EMC4 LMAN1L APOBEC2 PPP1R14A GCDH LRRN1 ZNF597 OGDH OTUB1 SYNDIG1 CCM2L TMEM88 TRIT1 DNAJC27 ZDHHC11 DCTN3 CXCL8 DICER1 RFX8 GRIA4 TULP3 ZNF26 ISG20 STUB1 HAUS3 TUFM RETN TMEM268 NDUFA2 USHBP1 TRMT10B CCR10 PRODH PPM1J MTFMT TSLP DHPS EGF EEF1A1 GKAP1 POLR3C ARL5C C1orf56 KGD4 RNF217 SLIRP FPGS ATP5F1E ZNF408 BMP15 CALCOCO2 ZNF696 PALD1 SPSB4 MRPS11 PKM KIF1C PTHLH SIN3B SHLD1 MS4A1 C4BPB VPS25 WIF1 HEY2 PER2 CLC UQCRH ZCCHC3 ACAA1 G2E3 C15orf61 PPARA SH3RF2 IER3 TMPRSS12 MRPS22 TIMCC BHLHE40 PACS2 ZNF396 PDCD5 RTL8C SLC25A17 POFUT1 IRF2BP1 ACSM1 BPI FBH1 PIWIL2 PSMC3 KCNH2 ZNF300 RSAD1 PTPRT CUTA SDR39U1 PLEKHJ1 PRKAB1 RNF123 ST6GALNAC1 HADHA APH1A XYLB TRPM6 FBXW5 THAP7 KRTAP13-1 KIAA1217 ZNF789 IMMP1L EIF1B PDE6B TYW1 CAPN10 NEURL2 PRPF31 LUZP2 ZNF266 CERS5 SRSF7 FDXR TMCO2 SMPD1 TJAP1 CRISP3 SNRNP35 C1orf198 CXCL2 UBE2R2 HCN4 MBIP RUSC1 KCNAB2 NDUFB7 REC8 CHAF1A FSCB RTN3 IPO11 CINP PYGM TRIM61 COX5A SEZ6L2 DXO RORC TMEM187 COXFA4L2 TRMT2B EIF4G3 BOLA3 COG1 HRCT1 VN1R5 GKN2 NDUFAB1 SLC43A2 UCK1 ACOT13 TSLIG1 UBL4A FER SLC25A42 MAN2A2 DMAC2 POLDIP2 WDR62 RAPGEF5 INPPL1 ANKS1B MCRIP2 SLC35B1 DPY30 G6PC3 SF1 KRTAP10-3 APOLD1 C10orf53 MRPS34 PDCL3 CABP1 PRPF3 ADGRL1 RNPEPL1 SMURF2 TOM1 TRAIP VWCE STC1 MRPL2 RASGRP2 PURA ABLIM3 VSIG10L SYNPO ARL2 NOP9 SFPQ EPS15L1 CHRNA6 NOMO3 TRMT5 CCDC69 RGS16 TXN2 MAK ALKBH5 CYP4F3 NFE2L2 TEX261 ALKBH4 S1PR4 EP400 SLC6A4 MRPL21 KIF20B INVS GPATCH2L PTDSS2 SRSF6 LZTFL1 PARG ITPKC KCNMB1 RARS2 IL22RA2 DLEC1 NIF3L1 RANBP3 LRRC28 MOG ARID3B SHISA4 TTC7B TLE2 TCEA1 NDRG2 PABPC1L NKIRAS2 C1orf122 NDUFC1 IGFBP2 TTC29 C1QBP LRRC73 PSMC2 CARD18 UGT2B28 NTAQ1 CHCHD4 DENND2B SLC25A37 GJB2 GPIHBP1 UQCC2 ABCB8 IGF2BP3 AIF1L STK4 THEM6 HSD17B10 VBP1 FAHD1 SPAG7 ISLR2 NMRAL1 FDX2 PPP2R5D OR2AK2 TMEM168 FNBP1 KIF21B COX17 ADAMTS6 KCNIP4 COG2 LAMTOR4 KLHDC8A PPP2R2C H2AC25 HDGFL3 MAP4K5 GUCY1B1 GPRC5D UBE2D4 PHB2 CACNB2 IFNL3 BOLA1 CA11 CHMP7 NTPCR WT1 CALM3 TSG101 GPS1 GYPC PLCL2 PANK4 ADK SAR1A ZNF530 AP5S1 SLC25A25 ZNF414 TCF12 NCEH1 CTNNBL1 MAPK9 CHST9 RNF43 LIMS3 SLC5A8 CELSR2 BTG2 TRIM16 CLEC2A FAM131A WRN TMEM160 SCAMP3 MLX CRAT VAV2 NR4A3 CCDC106 FER1L6 HAND1 RABL2B SFXN4 ZNF280C TMEM109 ECI2 LRRTM4 COX7C APPL2 DLAT RBP5 ARL6IP4 AUTS2 MRPL57 RAB43 PCYT2 METTL26 PSMD7 PPP1R13B HCRTR1 MRPL38 CAB39 NUP54 DIRAS1 OXSM DCLRE1A DNAJC4 ERC2 SIRT2 ROMO1 GPATCH3 AMN1 ASCC1 KLF14 FAM162B GLUD2 TRIM49 C22orf39 ATP5MK ADD1 PDXP TMEM134 FAM186B RPAP1 UBQLNL ARF5 RALGPS2 ITIH4 AMER2 PPIF TSR3 DNAH10 OR4A15 LRSAM1 ST6GALNAC4 ELAVL2 GZF1 NDUFS4 AARSD1 PINK1 PYCR2 TSEN15 HOGA1 TRIM4 OR8H1 DCDC1 UBE2E1 TMEM229A POLR2F POC5 ANXA11 FAM53C ABCG4 MRPS18B MRM3 UCP3 NFKBIZ MRPS31 CSTF2T CSNK1G3 CUEDC2 SARM1 SPOCK1 INTS3 ARSD MMADHC UBL5 RAB35 MIF4GD PKN1 OR9H1 GPX5 DDA1 FAF1 GPRC5C CHKA DGAT1 HEXIM2 ELAC2 PRPS1L1 NKAIN3 CD82 SP1 GPRC6A MAD1L1 ATP5F1D TMEM205 GMCL2 HDAC5 ROGDI UBXN6 POLR3K SLC41A2 C19orf25 CLN8 SNRPC OPTN SMYD1 COL10A1 TBC1D13 ZFYVE19 ASZ1 SC5D RAP1GAP2 AQP4 MRPL41 DEFA3 CTNNBIP1 SGSM3 PPP1R13L CATSPERG TP53TG3 APOA5 GRID1 COX20 CHRNA3 CCDC82 CGA SNRK

Column: Table_1.xlsx-Supplementary_S1-Unnamed_3
Genes (1181): TTLL9 RBMY1A1 MAP3K19 ZNF791 POLR2A OR5B2 LYRM9 ZNF580 ABHD17A WASHC5 CYP4A22 ZNF740 ORMDL3 EZH1 PSIP1 RXFP2 TMEM54 ARHGEF10 TNKS PRDM2 WASHC2C REST ASB3 GSTA5 ZFP64 KDM1B CPSF2 SLX4IP AADACL2 RBM4B ZNF223 ATP13A5 ATP6V1H DNAAF11 ADAM21 CENPP MYO16 GMPR2 IER5L PRTG OR2M2 TTC32 ZNF227 GPALPP1 ANKFY1 ZNF264 PHLPP1 HRAS GTF2I GOLPH3L VMA22 SMAD1 ZNF248 FBXO4 F3 TRIM52 CRIPTO3 MSH3 DPPA2 SYTL3 MICALL1 CFAP44 ZNF770 OXCT2 ANGPTL1 COG3 TTC28 SIRT7 XAB2 IFIT5 GTF2E1 TBCK DGKE OR2B3 AADAT H4C3 CYB5B OR2B6 NAV1 AGAP9 PMS2 FZD1 SMARCA5 OR6C4 FAU ACOT7 VPS41 GTPBP6 VIPAS39 GCM1 SMYD3 CALHM4 TGIF2LX POTEF SERPINA10 DUXA SMYD4 PIGL STRADA SYF2 BRF1 ZNF652 MORN4 MSX1 TERB1 WDR72 HNRNPA1L2 ENGASE PRKRIP1 CERT1 SNTN ZNF347 DMXL1 ACOT6 C10orf120 GSTT4 ATP5MGL TARBP1 ADCY2 LUC7L2 ARHGAP19 EXOSC3 KRTAP19-6 KIAA0586 GRIK5 STX16 CCDC30 SETD7 ZNF337 VAMP1 FZR1 MYO15B SLC10A6 AGAP4 MNS1 ZNF354B RCBTB2 GXYLT1 LTA4H GNB5 TPR ARL6 UBE2D2 SASH1 ZNF426 ZFP37 CCL11 PRAMEF18 CRISP1 ZNF85 ZNF169 KIAA1328 OR52E8 USP26 PMCH MBOAT1 TRAPPC5 GEMIN8 ZNF589 CYTH3 RBMS2 CIMIP6 HEPH MED13 ZZZ3 FUT1 ARMCX4 LRCH1 UGT2A1 CNTNAP4 MEF2C TRAPPC6B ZNF596 CBFA2T2 EIF3C PPP1R16B C1orf146 ANXA6 COG7 PLA2G6 WNT5B USP4 GABRR2 BICRAL EDARADD DEFB126 ZBTB11 NLRP2 KMT2A ING4 U2SURP LIN54 TTC21A NPFFR2 SIGLEC12 RFC1 PNN NSD3 CLCA4 KRT8 CREB3L1 FRMPD2 FGD5 CHD2 SUMF1 SPRR2B SUPT20H USP40 TXNDC16 RGMA MED12 ZNF816 TKFC TRIP4 PAGE2 LUC7L3 TBC1D32 KRTAP19-4 TMEM219 YTHDC1 SERPINI2 ZNF599 DISP1 GARIN6 ROS1 JAK2 LRIG3 ZNF345 PBRM1 FERRY3 ORM2 ARHGEF39 TMED6 UTS2 SERINC3 BRD7 RHOBTB1 ZNF518A CES5A THAP3 WARS2 ZNF561 ZNF654 N4BP1 HMGB2 ZNF738 ZNF451 PP2D1 PSMG4 FZD6 ZNF14 TRRAP DEPDC1 FAM13C ERLIN2 OR5T3 TOP3B MAD2L1 CPED1 DHRS3 GUCA1A GALC SEPSECS PDE1A GRIA3 VPS11 SLC8A3 ATOX1 ZNF66 APOBEC1 OR52N4 KCNA4 SLCO1A2 GRM8 FGG PHF12 TENM1 SLC47A2 EFHC1 HAUS4 S100G CKS1B FCRL5 CAPN15 UVSSA IVNS1ABP C12orf56 ESCO1 KCTD18 CDC37 CCDC125 LRWD1 ARL15 KRTAP15-1 SLC6A14 OR51F1 UNC50 PEAR1 HPS5 SEC61A2 IKZF2 STK32C PRDM9 ZNF836 ZNF706 MED17 MAGI3 SLC25A35 S100A2 PROZ ZNF235 EAPP CMPK1 SLC9A8 TBKBP1 TBC1D24 ZNF627 NHLRC3 UBXN7 SON KIFAP3 FPGT C9 CWC22 TRIOBP CHRDL2 SPOCK3 PRR32 SPESP1 ZNF236 CHMP4A KLHL14 BSDC1 NUP133 FABP12 FCRLA DVL2 AFP LACC1 SRSF5 CEP43 GKN1 OR4K17 TRMO HEMK1 PGGHG SLC5A12 MGA GBA3 DEFB116 CLRN3 WASHC2A MTA3 TCTA UBTD1 TTC9B ARGLU1 STXBP5 NFATC3 ZNF721 SETD2 OR5AR1 SH2D2A SLC23A3 DUSP16 CFAP410 OR51L1 SANBR ALOXE3 MKLN1 DEFB135 CCDC171 PPP1R1A IQCK TCEAL1 TAS2R39 CLXN IFT43 CLK1 SCRIB BLOC1S1 SMIM7 ZFP62 FKTN CNMD FAM199X IL12A FBXO43 NEK3 SNRPG TUG1 HS2ST1 SPATS1 DHX40 SMC6 RSRP1 SHC2 TMPRSS11B TRIM66 CBFA2T3 COPS7B MVD ZNF765 RRAGB RRM1 PRPF6 PCDHB11 KCNAB3 CD200R1L BAZ1B PNLDC1 RFXAP TMEFF2 CTDNEP1 CLNS1A LDB2 FAM149B1 RHOXF1 GTF3A HBZ ATF6B PATZ1 INTU PLCG1 MDM4 BBS5 NPHP3 BAZ2A PIGV ADNP2 IGIP L3MBTL1 ARHGAP24 ZNF564 RNF44 NOP10 FGFR4 AMTN SPIN4 PPIP5K1 GLOD4 AFM FBXO8 NIN PHIP DEFB114 VRK1 BARD1 SNX22 ANKMY1 PJA1 SLC27A5 RFX7 CST9 RCCD1 CRYGS DENND6A PLCE1 OR1L1 ATP2C1 CHST5 TMEM259 STX17 NSD1 TSLIG3B RFX5 KRIT1 CRYZL1 TPM3 GLMN SNRNP70 SSBP4 MAGEC2 DENND4C CTNNA2 TCEANC2 RABGAP1 ZKSCAN1 VPS52 GALNT11 ADGRF1 RNF111 PARD3B ZC3H13 TRIM32 QSER1 TMPRSS3 OMG OGT KCNIP3 OR51A7 DDX59 SIL1 ZBTB37 PDE6C RTTN PPIG EHMT2 NUB1 TPP2 LRTOMT STK16 CCDC180 ICAM2 HACE1 TBCC CETN3 RERGL TLK2 COPZ2 CKAP2 FRG2B RMDN2 SCN11A NEDD1 GPR162 AGAP6 AHDC1 DDX25 XPO7 UACA MTHFSD ZNF230 LRFN3 VWC2L SETD1A CCDC25 POGZ POLK MFSD8 IK TEX26 TRIML1 LETMD1 BBX TMEM107 MSX2 SERPINI1 CFHR4 RPS14 APOH HERC5 SLC26A4 GABRA2 PHYKPL DNM3 AGBL5 ZNF346 SNAP23 SRBD1 RELCH TRIAP1 CENPH CNPY1 WDFY3 TPCN2 FAM120B TRPV6 B3GNT9 CHMP5 CPLANE1 BCL2L12 NAP1L5 CLK2 SPINK2 ZBTB45 BOD1L1 TSPAN7 PTPRD ASTE1 H2AC6 MACIR ZNF439 CHRNB3 RPUSD1 DEFB110 SAXO6 DYDC2 OR10AG1 SENP7 TTC21B ATOSA CPO SYNRG STIM1 RIMBP3C MYOZ1 PRSS48 ACTR6 HSD17B13 DMTF1 ZNF746 NTF4 TAS2R43 PSMA8 ZC3H14 CNPY4 FEZ2 ATM RAB44 OR8H3 ZCCHC4 PTOV1 PRPSAP1 TAS1R1 GDPD3 GCC2 ZNF737 MRNIP MLST8 SERPINB5 VCPKMT ATG13 POLE WDR53 FMR1 RPS28 DDX53 COMTD1 TEDDM1 HOXB5 ARHGAP42 ZNF283 XRN1 LCOR ZNF776 OSGIN2 CLK4 CCL26 ENKUR THUMPD1 OR4M2 PAX6 PIK3R4 OR8B8 IDNK NSG1 HOXB6 ZNF225 GCLC VPS13C ZKSCAN4 ERCC8 NMU ATXN1 WDPCP DOK5 ZSCAN12 OR10A7 ZNF470 INTS2 ORC1 ERC1 PAMR1 LRRC37B GALNT8 BTN3A2 PSMB7 UBR1 OR5D13 PPL FGD4 HTT GNG5 DHRS12 SPIN1 GJA5 MRPS14 HERC4 SLC25A16 LIPM ZNF350 PTH FAM47E LIPC EDDM3B ANTXR2 DYNLRB2 GRIPAP1 SWT1 CEP104 AGAP5 OR1L6 SCN2A SLC9D1 RRN3 USP11 HOXC8 FGF5 C16orf78 GFPT1 RAD52 ADGRL3 FRAT2 UBTFL1 HIP1 OR5D3 WDR70 ZBTB1 MBNL2 DDX42 TTC5 MRGPRX2 VIRMA NYNRIN LTN1 CDH6 REG4 DHFR2 AKAP4 CDH9 NOG SPPL3 BSPH1 NFRKB EPC1 BICRA PRMT9 ZNF84 RBMY1B TRAPPC3L ZNF92 XAGE5 DNAAF10 POLI TP53INP1 SLC6A1 PLAAT2 BBS10 TTC12 ZFP1 EPHA4 PAN2 OR2A5 HSPBP1 SEPTIN4 MPV17 ZC3H4 NPAT DNAJC24 ZCCHC14 C9orf72 CAMLG ZNF445 HS6ST2 SETDB2 MTMR3 DALRD3 MRI1 TMCC1 CASKIN1 FOXP1 ZNF699 KIAA1586 FANCM FAM24A CHAMP1 ZNF462 DENND11 PCDHB4 GRM7 OR5J2 CCDC112 SI RPGRIP1 DNAH6 PCMTD2 ZNF500 FAM120C TMEM50B H6PD ZNF213 PAQR4 ZBTB7A RLF ZNF671 TEC TRABD USP48 RING1 ANKIB1 UGT2A3 POM121L2 TIGD1 SZT2 INPP4B OR4Q3 OR10G8 DNAAF9 CRNKL1 JAM3 OGA NAA16 DIP2B BCL2L14 SLC7A13 SNX1 CLDN9 HELZ PAGR1 SOX7 HHAT TBCEL FBXL2 HOXB7 ERMARD GYPB GCFC2 ZSCAN26 SMARCAL1 TMC3 KCNJ14 ZNF649 PCDHB10 IFNA2 PRICKLE1 NSMCE3 ZNF577 GEN1 OR51G2 SLC38A11 TUBB8 ZSCAN25 ARMCX2 PRKCA ZNF766 ZNF274 RANBP17 TGOLN2 ZFP2 GML GABRE CXCL6 ALMS1 KRT26 SCRN2 ZNF273 RBMX2 RTN4RL1 DMC1 GABRB3 SLC25A45 KERA ZBTB26 ZC3H7A ZNF717 BOLL PLPP6 MIA3 OR51B4 LRRC1 SPTA1 METTL14 ZNF552 EDN2 ZFP14 ZSWIM2 ORAI1 TMPRSS11A PDCD7 TGIF2LY PRRC2A MTG1 ANAPC4 OR2L5 PCYOX1L CDKN1B KIR2DS5 PPP1R37 NRL PAAF1 ORM1 POFUT3 DZANK1 OR52I1 MTX3 IAPP KIAA1191 ELP2 BRK1 OR2AG1 AOPEP ZNF7 METAP1D TRIM33 MYH3 MKS1 ZNF471 ZNF292 CLHC1 TRMT44 RPTOR ATRN MSH4 OR2AJ1 ACSF3 ARID4A BDH2 PIK3IP1 NLRP7 MPPE1 ZC2HC1A RNASE3 DCPS RBM27 STARD9 CARTPT OR4C16 RNASE10 NKTR ZNF287 SH2B2 DHRS1 PPWD1 OR1C1 CUL9 GABRR3 CYLC2 MST1 ZNF782 TMEM47 WIZ ANKRD61 SNX29 FBXW10B SLF2 CCDC144A FANCE TSR2 PCDHB6 CGNL1 GPR50 STARD6 BAZ2B ZNF708 LRIT1 TTC8 ZNF576 LGTN YPEL5 C21orf91 ZNF773 KANSL2 LAMC1 CTU2 TFCP2 GRIP1 DCAF16 MED14 DIS3L2 RWDD2A ZNHIT3 PRIMPOL MRPL36 ZBED8 C14orf132 GTF2H3 CTC1 QRFPR NTF3 BAALC ITPKA ZNF100 TUBGCP5 NCBP3 DHFR MAGED1 KMT2C SIGLECL1 FUT9 NUP214 ITFG2 TRIM36 CCNL2 ZNF441 HP1BP3 BPTF CCDC142 MAPK8 LEO1 INPP4A PCDHB12 KCTD2 EXOC5 WDR64 TAOK1 PSG2 ZMYM4 SNUPN HACL1 DNAJC13 UVRAG CAMK2G ZNF780A OARD1 ZNF785 DKK4 RPS27A LYG2 HYI ZFAND5 ZNF528 TOM1L1 ZNF250 CCNT1 ZNF763 SCGB3A2 PRICKLE3 CPSF6 COPRS RBM45 SCAND1 OR10J1 ZNF501 C2CD5 NACAD NHLH2 TAS2R5 QTRT1 OR2AT4 PRAMEF17 SLC25A53 ISOC2 OR4C45 FSHB GOLGA8B TM6SF2 ZNF585B CDK19 CFAP206 ARID2 SERPINB11 FN3KRP C14orf39 PPP1R16A DEFB121 CPS1 PAQR8 RNASE11 TUBA4B RBM5 KIF13A DEFB113 CENATAC CIRSR GPATCH8 WDR5B TCAF1 CRYL1 GPX2 PPIE KRT28 TCEA2 FRG2 CLDN18 ERLEC1 ATP6V0E1 OPRPN GTF3C3 GDAP2 ZNF18 GATAD1 BCLAF3 R3HDM1 SEC22C HEATR5B GRB7 TIMM10B PIK3CA CIAO1 ZFYVE26 DNER LRRC61 IFT80 PKN2 TMEM237 CIB4 MINDY3 TRAPPC11 ATN1 TAMM41 ENTPD5 ZSCAN5A ADAM20 EFCAB11 TRMT11 ZKSCAN7 CASP8AP2 PUS10 LRCH3 MBTD1 C6orf118 ELAC1 MAGIX NOP53 ANP32E VSTM4 FAM204A CR2 CEP120 SECISBP2L PSMA7 OR6C75 ZNF821 ARID1B ASCL2 IMPG2 TMEM225 ZKSCAN3 IFT140 SOCS2 HSPA1L BCL2L11 LCA5L DNAAF6 SLC35E4 PSG1 RSF1 SLC35E3 CDKN2AIP IZUMO1 ZMYM6 DEUP1 SNRNP200 INHA BORCS5 CDH18 MLLT10 KIDINS220 ZNF490 VEZT LRRC8E ARHGEF25 GPATCH1 TMEM212 FIGNL1 ADAM2 ZNF43 DMRT3 RHD QRICH2 PIERCE1 MAGI2 PSPC1 TDRD12 CFAP69 ANKRA2 FRG1 ZNF502 ZNF138 BEX1 MED16 B3GNT7 SELENOO FSD1L AKAP11 ZRANB2 SLC25A48 ZNF626 CYP4F22 CLCA2 HDAC9 DIP2A RNF170 UNG N4BP2 ZNF804B BBOF1 RNF181 KDM2B KRT20 SF3B1 SAMD1 S100PBP MBD3L1 ICAM3 SDR16C5 ZMAT5 PARN ZNF805 NOXRED1
